Paper: PMC6873451
Gene lists read by software from the paper's tables and supplementary files (Rummagene). Names were converted to human gene symbols, whatever the organism studied; row order is not kept.

Column: br-11-06-0257.nxml--Target_genes
Caption: the ND4 gene, 31 in the ND5 gene and 19 in the ND6 gene (**Table IV**)  Variations in mtDNA-encoded complex I genes identified only in patients with multiple sclerosisND1ND3NDL4ND4ND5ND6
Genes (6): MT-ND1 MT-ND2 MT-ND3 MT-ND4 MT-ND5 MT-ND6

Column: br-11-06-0257.nxml--Unnamed_0; br-11-06-0257.nxml--Gene
Caption: the ND4 gene, 31 in the ND5 gene and 19 in the ND6 gene (**Table IV**)  Variations in mtDNA-encoded complex I genes identified only in patients with multiple sclerosisND1ND3NDL4ND4ND5ND6
Genes (5): MT-ND1 MT-ND3 MT-ND4 MT-ND5 MT-ND6
